Source: Rummagene, which extracts columns of genes from supplementary tables. Genes are given as human symbols even where the study used another organism, and not in the table's order.

Genes (8): ROR2, ALCAM, ROR1, EPCAM, TACSTD2, ERBB2, PTK7, ERBB3
Column: CAC2-43-297.nxml--Target
Caption: is in urgent need. The efficacy results of non‐HER2‐targeted ADCs are summarized in Table **4**  Efficacy results of non‐HER2‐targeted ADCs in breast cancerTROP2LIV‐1PTK7HER3FRαCD166

Paper: PMC10009672
